Paper: PMC11869582
Gene lists read by software from the paper's tables and supplementary files (Rummagene). Names were converted to human gene symbols, whatever the organism studied; row order is not kept.

Column: 13059_2025_3509_MOESM1_ESM.xlsx-DataS10-Unnamed_1
Genes (6): HLA-DRB1, HLA-A, HLA-B, HLA-C, HLA-DQB1, HLA-DPB1
